Paper: PMC7506137
Gene lists read by software from the paper's tables and supplementary files (Rummagene). Names were converted to human gene symbols, whatever the organism studied; row order is not kept.

Column: fphys-11-543727.nxml--BTTQ
Caption: PDE1C, respectively; Figures 1A–C, while other PDEs were only affected at high μM concentrations (**Table 1**)  Inhibition of PDE enzyme activity by BTTQHuman PDE enzymesPDE1APDE1BPDE1CPDE2APDE3APDE4DPDE5APDE6A/6BPDE7BPDE8APDE9APDE10APDE11ARat PDE enzymes
Genes (12): PDE1A PDE11A PDE3A PDE9A PDE1C PDE5A PDE1B PDE7B PDE8A PDE4D PDE2A PDE10A
